Gene lists read by software from the paper's tables and supplementary files (Rummagene). Names were converted to human gene symbols, whatever the organism studied; row order is not kept.

Genes (1292): LANCL2, DORIP1, CFAP47, KRT37, AGPAT5, TTC7A, SHKBP1, PCDHB1, PCDHB14, ANKRD17, PCDHGC5, RBBP6, PUS7L, MANF, ZNF837, ICAM3, ARHGEF38, TTC17, SPRR4, C1GALT1C1, ECT2, HNRNPD, SAG, KLHL7, QPCT, BCCIP, CHMP1B, CLTA, TONSL, C22orf42, HCN4, TPM2, OXER1, RPL31, TAS2R5, RXFP2, SMYD4, SMG9, PSAPL1, TINCR, GPR31, TRAF5, NR2F6, ZSWIM1, FAH, KIF20A, USH2A, POM121C, ZNF766, GRK2, AR, LRRC58, PLSCR2, ZNF506, ASB10, GORAB, TMEM216, SLC5A7, TRPC3, GRINA, SLC32A1, RAB3C, ABCD2, IL17RC, BTBD19, TSPAN3, ST3GAL6, ABCE1, PIGT, ADM5, CIRSR, TMCO1, DGAT1, COX18, CER1, TMEM40, SLC25A21, LSM8, RPA2, IGSF5, C1orf159, TSR3, POLR2E, SH3TC1, BPIFA1, CBFA2T2, LEMD3, CS, ARHGEF7, METAP2, ZNF44, NFE2, NUPR1, SWT1, CCDC172, CEP89, FFAR4, ZNF862, CHCHD6, UBE2F, PKP3, CAPZB, RNF150, BTBD2, ACSM3, PSMC4, PODXL, ZNF619, TMED3, SLC2A12, ZNF341, ESM1, RAB1A, JAKMIP1, VDAC3, DISP2, NACA, ESPNL, HDAC11, ZBTB26, PSMG2, LINGO1, GORASP2, XPNPEP1, UBE2S, IDNK, CALHM1, HGH1, SEC62, FBXW7, FMOD, FCGRT, MEFV, AP2A1, KCTD5, SEPHS2, SIRT5, STAB2, RNF26, SLC4A8, SLTM, DYRK1B, TNFSF11, IFT54, FNDC3B, PLCH2, RASL11A, PROX2, RPL29, DCAF6, YKT6, SLC8B1, WDR4, WRN, OR2J3, RPS11, ISOC1, BTLA, SLC26A7, TPO, JUND, SLC37A4, FLYWCH1, GSTO2, ARSI, FMNL1, FNDC9, OR51I1, CALML5, SLC17A4, SLC29A4, KRT1, HSCB, WIZ, CELF6, ICOSLG, LUZP1, MAD2L1BP, INPPL1, RABEP2, ZNF121, BCL6, MLIP, RANBP3L, CNIH2, CAB39, PSMB4, DAND5, BRK1, AQR, ZNF747, OTX2, HABP2, MRPS11, LMO7, ANKRD18B, STT3B, TPGS1, RAB11B, GAS2L2, FZD3, AGO2, RHBDL3, CCNF, MTFR2, MAS1, SIAH1, TSPAN33, LCN12, FLG2, ITGAD, ABHD8, ERLEC1, C3orf62, GSX1, SFXN2, KDM5D, TUT4, LIPH, PRDM12, YIPF3, ALKAL2, PPP2R1A, CREB5, HNRNPA1, LSAMP, TRIM32, AP5B1, SEC24D, CALM1, ZNF502, DNAJC10, MED12L, ECEL1, LAX1, KCNH7, IGHMBP2, LAMC1, HP1BP3, VWA7, IRAK1, CLCF1, OR10A5, NUMA1, POPDC1, COLEC10, CNIH3, NKAIN3, CPSF6, ZNF451, IL4I1, LSM6, IFNA17, DSN1, GNPDA2, LUZP4, VAV2, MAP3K7CL, TIGD4, RXYLT1, ENTREP2, KRTAP19-1, MRPL2, NUDC, SCN1A, FBXL6, ATF1, G3BP2, FBXL18, VN1R5, RAPGEF5, FKBP11, CT83, ACP6, HOXB2, TTR, SLC37A3, TMEM263, EP300, ARL14EP, ALDH4A1, PARS2, GTF3C2, DEFB127, ZNF843, TMED10, GUCD1, NOL7, MIMS1, SULT1A1, SHARPIN, SMIM2, R3HDM4, PCARE, COLGALT1, BCL2L11, CDK12, MTERF4, THNSL1, PLD1, SLC28A2, RIPK4, ABRAXAS2, HDAC8, RIT1, NRBP1, CSRP3, CSNK2A2, SPRYD4, C1orf210, FBLN5, BTN1A1, OR51M1, DNAH8, PTCH2, SFRP2, PPP5C, LRRC45, SEC23B, HNRNPU, USH1G, MRPL40, SUOX, FBXO9, HOMEZ, PAPOLB, DCBLD2, H3-3A, CCDC136, ARMCX3, AIFM2, ARFGAP3, GDF3, MMP27, MTMR14, OR5P2, ZNF501, ZNF646, SND1, USP2, MYZAP, COG2, SMUG1, ZBTB14, SLC5A4, ZNF689, TP53I11, SGIP1, CARD10, ANAPC10, MARK2, KRTAP8-1, MATN3, MFN2, SOX21, TGS1, MYL6B, NEK4, CBX5, CILK1, PNMA8A, PIWIL1, MAPK8IP1, PCDHGA10, ZDHHC2, CNOT7, ARSG, PSG6, MEI1, CNOT6L, FAM111B, ACTR5, TAS2R39, ATF6B, ZC3H3, CCDC120, THOC1, PSMG4, TUBA4A, ZHX2, STEAP4, SHMT2, HEBP2, IBTK, ZFPL1, TMEM47, ZNF785, CCAR2, THAP4, TMCO2, NCKAP5L, PDIA4, CARD8, TAS2R50, B4GALT6, CLEC1B, CDK4, CHRM2, DHDDS, VGLL4, FAF2, ADRM1, ARMCX6, LIMS2, ARHGEF4, RGL1, CAPN1, ATAD2, BBS5, TXNDC8, TSFM, OARD1, ARHGAP17, SRP54, LLPH, WDFY2, EPOR, LZTS3, B3GNT7, MRPL14, PDE2A, DNAJB9, SYNC, DCAF10, RRP36, RCN1, ZFR2, ZNF318, NUBPL, THSD7B, MBOAT1, SLC25A17, ZNRF3, ZNF335, SLC2A4RG, NFXL1, SCAMP3, ATG16L2, PDAP1, DHODH, PAICS, GJB1, ZMYM4, NPR2, ARFRP1, MRPS5, PFKL, ANKRD36, TRPA1, SERPINA7, KLF8, GUF1, PINX1, XBP1, RPL27, THAP8, MTF1, RWDD2A, CDH7, CCDC124, TBC1D5, SMARCC2, CNOT4, RCHY1, ELOA, FGF16, RPL19, G6PC2, FKBP8, ALDH7A1, MUC7, RGSL1, TARBP1, KIAA0040, ZNF691, VPS13B, CENPW, PPM1M, PRPF6, MAF1, ARNT2, GPR161, LIPF, BICD1, ZNF77, KIF25, UNC93B1, ZNF527, MSL1, AFG3L2, POM121L12, CDC42, E2F2, HMGN2, SPINK5, TEX264, SMG5, PPAT, ZFP92, EMILIN3, GRP, MAP1LC3A, TTPAL, ZBTB46, ASB9, LCNL1, DNAJA2, MIA3, UBE2R2, ALAS2, SOHLH1, FAT3, FDFT1, GUCA1B, PUS3, PDE3B, PPHLN1, RPA3, COG5, TNFRSF13C, ACAP3, SLC35H1, E2F1, REEP1, NAA11, LINGO3, TCEAL1, SRRM3, HINT2, TENM2, MCM4, HK2, N4BP3, ATP23, CPB1, TMEM106A, TRAPPC9, CEP85, HAS2, UBE2C, IL22RA1, TLL1, RAC3, PALMD, TMEM120A, INO80C, USP9X, PSMD8, USP38, TPRA1, LSM14B, ARFGAP1, EHBP1L1, FAM184B, LSM7, USO1, IFT70A, GNB2, CD47, RANGAP1, NRIP2, NOAZFP, PXT1, AGBL3, CCNE1, SMU1, CISD3, PFKFB1, BTN3A3, ASMT, SRP68, IQCF1, EPB41, NMBR, TRPC5, ADAMTS6, IFNA7, ARHGEF9, GTPBP8, DCAF15, ZER1, ZNF426, KRTAP4-3, GJB2, ASAP3, GTF2A1L, PTPN2, CPXCR1, RTL6, RHPN2, MRPS10, CYP4F3, CAMKK2, ATF4, CLU, SEMA6A, HSPG2, STMN1, MBOAT7, TOGARAM1, ZNF322, SETD5, RHD, ZBTB38, FKBP15, FLRT3, C19orf12, HAO1, GPRC5C, GMPR, SMDT1, CNPY2, SH3TC2, SPATA45, UCK1, PLA2G12B, XKR8, ELFN1, ZMAT4, STK11IP, ZNF827, HTN3, EPOP, ADAM15, KRT2, BRAT1, CFAP263, HOXA11, DHRS3, KRTAP4-7, YIF1B, GRK6, SPINT3, DLX6, POLR1C, MMAA, RPGRIP1L, ZNF202, SUGP2, ARF1, MYOM2, MVK, NUP210, TMEM184C, CUL2, MAP4K2, PIP4K2C, SGO1, PRKAG3, HOXB4, INCENP, MON2, CYTH3, GRHL3, NCAN, HMGN4, CPNE5, KLHL5, TAS2R19, ALDH9A1, PHKB, ASB8, PRLHR, CYP39A1, GTF2IRD2, ZNF687, ZNF415, SPHKAP, SLC39A13, CENPA, EPS8L2, MOG, KRTAP1-1, SMOC1, CD200, CEBPA, COL6A6, UTP3, MCL1, TNRC18, ASB16, SZRD1, CASP14, KRTAP3-3, OLIG1, ZCRB1, ASAH1, TAS1R2, RBM14, CNOT3, TIGD1, DCTD, SERPINB12, ZP4, GPR155, METTL23, CD22, DPM2, STRAP, SLC12A5, PFKFB3, ACTR3B, PRDX4, NDE1, MMP15, PRKACA, GRSF1, CDK9, ZSCAN23, PARP10, SNU13, ABCA13, SAMTOR, NRROS, ZBTB12, ASPHD2, CEP250, CA1, SMARCE1, MESD, RARB, LMO4, SLC2A2, ENOPH1, EHMT1, SDC3, SLC39A11, NODAL, LYPLA2, HPS4, MID1, MGAT4B, SPTA1, ACRV1, RAB3GAP1, DENND3, KCNH3, ZNHIT2, ZNF592, E2F4, TFCP2L1, EBF1, FSD1, CILP2, PTGR2, DLX5, PTPRM, PSENEN, GSDMC, BET1, CNTNAP2, METTL18, DBNDD1, FASN, PIP4P1, RPS27, PRAP1, CDC42EP4, KIF23, ARHGAP33, NSMCE3, XIRP1, FAM131A, TAB3, ZNF197, POPDC3, CFAP36, MGAM, GPSM2, ZNF284, NEIL2, PCDHGA3, USP14, CA12, RDH5, SVOP, ZNF639, ZBTB45, ENPP5, HNRNPUL2, KIF5A, GPR37L1, ZNF404, ANKMY2, APOBEC3G, PPID, FBXO25, PCIF1, RAI2, KCNK16, TRIB1, NABP1, PTGIR, ORAI3, RAB35, DUSP6, CUBN, MXD3, PROSER3, IRGC, CLDN3, SSX2B, MMP24, PTPN1, TMPRSS12, PTP4A3, ARK2N, C18orf54, NBEAL2, TUNAR, RAMP3, TOMM20, TSHB, TUSC3, ELFN2, GPR137, POLN, PYCR3, LRRC7, CYP26B1, PLD3, ATP2B1, ISL1, ST6GALNAC2, KCNK5, ZNF629, CDT1, GNAT2, MUC3B, LYPD1, IRX5, TAGLN2, E2F7, SPACA3, PTX3, TIPE2, NOMO3, IFNA4, DNAJC19, FMO5, FMO4, KIR2DL4, KCNK9, BICRAL, DAGLA, IL27, WDR45, CCDC178, DSCAML1, CDK18, EMC1, DCUN1D5, ORAI2, DNAAF6, FNIP1, CYP4V2, HSPA5, HES4, RECQL4, CHST1, ACTB, NUP210L, ACTL7A, RPS29, DRG2, LRFN4, TJAP1, GRAMD2B, CEACAM8, PCK2, SNX32, DAGLB, COL5A3, COPZ1, FANCD2, THAP6, WDR88, GOLGA4, NR1H2, TMEM218, BCDIN3D, TIMM23, ZNF658, TSTD2, PDZD7, KCNG3, SYTL5, MBIP, PLEKHB2, GABRA4, ATXN3L, PSTPIP2, PCDHGC3, OAZ2, TEDDM1, KNG1, ZNF491, LUC7L2, POMK, CENPE, TRPM3, CEP97, HSF1, WDTC1, ALDH18A1, CIDEC, CWC22, STARD13, KLKB1, THEM5, KCNG4, ZNF275, IL24, KRTAP4-9, ZFHX4, MED19, ATP13A4, CCZ1, GRID2, GSX2, PLEC, CACNG4, DYNC1H1, SEC31A, CEP192, MIEF1, ADAMTS14, C6orf132, UNC5CL, OR7C1, MRPS14, OXT, EXOSC7, GNRHR, ID4, LPCAT4, NEMF, GABRB2, GALNT6, DLL3, CCDC18, SOX14, GC, MCPH1, VASP, LRRC1, ANHX, MYBL2, OR2B3, ANGPT4, STK31, AEN, CCDC177, ATL1, DTWD1, RNF41, D2HGDH, ZFP91, GDAP2, SH2D3C, HINT1, IFNA21, AVPR1B, CARHSP1, HGFAC, BAZ2A, TMEM106B, MTHFD2L, SCYL3, TAS2R1, P2RY4, MMUT, TTK, FOXD2, GATAD1, GSN, NBPF8, TAS2R13, CRTC1, EIF4G1, CCL28, RALY, HOXC9, IFNA14, MLLT6, PABIR1, DHX32, CCDC6, POU6F1, SCIMP, NFKBIE, ID1, CHAF1A, FOXP2, LRRC2, TMEM14A, RTTN, CTXN3, CDKN2D, SAYSD1, MPDU1, FAP, COPS9, SERPINB2, CLASP1, LYPLA1, SLC27A6, GPR87, WASF2, HEXIM1, UNC5C, NFX1, ERMN, CLDN18, FHAD1, TDRD6, RBL1, CTSB, PI4KB, THAP5, ABHD11, LYZL1, NBDY, CLN8, NR4A3, UTS2R, ALYREF, RPS6KA4, CATSPERE, SH3GLB2, MMP26, DGKZ, PTPRU, BCL2L10, SCRIB, OR7A17, ATXN7L3B, MEGF10, AHCTF1, C15orf40, NDUFV2, ENTREP1, ZBTB7B, APAF1, CCDC107, ADCK5, IFNA10, TAF6L, ZNF764, CDCA7L, OCIAD1, RPL7L1, PKDCC, REG1B, ATP6V1H, CREG1, NAP1L4, ACAD9, CDCA5, GREB1L, STK32B, WDFY3, AKR1C4, GAS2L3, GPATCH3, STK4, MAD1L1, LRTM1, MOCS1, GSC, IFT22, MFF, NBPF4, ZNF17, TRAPPC6B, RBM15B, GPRC5D, ZNF277, DDX11, GNPNAT1, CAMP, PPP1R37, EI24, TARS3, NUCB2, MPC2, HTR1F, PVALB, CEP76, GPAA1, PDGFRL, EFR3B, ARHGDIA, FA2H, ATG2A, UBR2, PZP, MPPE1, VANGL2, RHEBL1, NAPRT, TCEAL8, REN, CYP2C19, PAM, PROS1, CDC25C, TRIM56, OGDH, PRPF31, TMCO4, TBCB, ERI1, LONRF1, MAGEE1, ADRB2, PVR, BPIFB6, DCTN2, STPG2, GIGYF2, AUTS2, ZSCAN20, TENT5B, OVOL1, SNAP29, MS4A6E, VCF1, ZDHHC5, DNAAF2, COL6A5, CSMD1, GFUS, INTS10, NAPG, P3H4, ACADSB, HHIPL2, VPS13A, NPHP1, CHN2, C1QTNF3, ARHGAP1, PNPLA6, TMC2, KIF22, WDR1, CLEC4D, TENT5D, SRP72, FOXP4, SRC, CDH24, ABCC10, SRGAP2, JUP, STIP1, AICDA, PARVA, UAP1, UBE2M, DNPH1, PAX6, HDLBP, H2AX, RHBDD1, TAFA2, SYT16, IL5RA, HELQ, PCCB, EDARADD, BTN2A1, GGPS1, NOA1, SYCP3, MRPS33, NUSAP1, VPS37A, BYSL, SLC10A7, RNMT, C12orf43, ASPM, ZNF616, CFAP68, ZWINT, DNAJC5B, ACAN, ZDBF2, ABHD16A, PLXNB1, TASOR, OS9, COG8, TBCC, SLC25A20, ACOT8, XPNPEP3, OR52A1, CETN2, CPSF1, PRPF39, INTS15, HBS1L, EEF1AKMT3, STAT3, RETREG3, RBP2, NXNL2, PAX7, DPH5, TECTB, MCM3AP, MYBPH, CATSPERT, MRPS18A, CXCL3, HHATL, RAB39B, NDUFC1, KCTD13, AGER, SLC25A22, ERO1A, VIP, ARFIP1, CAND1, ANKRD27, ZNF146, FGFR4, CDH17, ARHGEF16, CAPN9, ROR2, CNNM3, OCLN, AGPAT2, TFCP2, GPBAR1, SBF1, CCDC157, ACP3, SLC30A8, NUDT6, HYAL2, KRTAP5-2, RPS6KB2, CYP1A1, RTRAF, METTL1, EPAS1, SARS2, SEH1L, TOLLIP, RELA, ARMCX2, PHOX2B, ST3GAL3, RIMS4, ZBED8L, BUB1, LMX1B, MAS1L, FAM174B, PXMP4, PDE1C, MAPKBP1, PELP1, SMO, NPHS2, AP4M1, LGALS13, PHRF1, MACF1, PTPRT, CCDC8, CRELD2, USP42, INTS4, MEA1, TDRP, APOBEC3F, FOXD1, ZBTB40, PARP3, KRABD4, SLN, ARG1, SERPINF2, AARS2, PSG11
Column: JCMM-28-e18021-s011.xlsx-Sheet1-Unnamed_40

Genes (1044): TNPO1, IFI44, IL4R, CYP26A1, KRT83, LZTR1, KRT26, SEC22A, KATNB1, ADRA1D, ADPRM, NR2F6, GFPT2, ONECUT2, NDUFA7, LHFPL6, FIBIN, MYH8, FMN2, SGK1, CCL11, AGPAT3, ACSL1, SLC31A2, SEMA3C, AHCYL1, ASCL3, FOS, PIEZO1, NMUR1, ERLIN1, CHST15, ACVR2B, UBE2Q2, FRMD6, BEX3, TRIM24, GDF15, FABP4, MXRA5, NDC1, TMPRSS4, DYDC1, TRPC1, NBL1, FANCE, RAD51D, NCKAP5, LAMB2, IKZF5, FAT2, FSTL1, COL5A2, SPINK4, DKK3, RAI14, CD99, TRIM69, IGFBP7, MMP23B, PTGER4, FLVCR2, CSAD, LRRC61, ZNF501, OPRD1, AOC3, TECTA, RIMOC1, GDPD3, RBMX2, PPIH, COPZ2, JAGN1, TMEM39A, KLHDC1, GJA1, GDPD1, FOXA2, PCIF1, NDUFA1, KATNAL1, TSC1, NKX3-2, TMX3, PRICKLE2, ZNF146, TNFRSF13C, EGR3, KHDRBS1, CSAG1, DLG5, CCDC87, GAS6, NFKBIZ, SPRYD7, IGF2BP2, JTB, CDK5RAP2, ACTC1, ZFP36L1, DOCK11, ZFP28, DUSP5, MTMR3, DARS2, CASZ1, HIGD1B, CYP27C1, OR1F1, TSPAN6, ZFHX3, SLC23A1, TCP10L, CTSK, OR51B2, PIAS2, PDGFC, NACC2, LAMA4, IDE, ZUP1, HIPK1, OXT, LOXL1, IL10RB, ACTG2, ZNF48, CPNE6, RBKS, CERCAM, LMBR1, KCNG4, HBD, KRTAP10-12, NR4A3, ARL14, RNF126, ANTXR2, KLC2, ZDHHC8, COL10A1, ZNF92, FIRRM, FREM2, TACC2, LMOD1, CTPS2, CUEDC1, NKG7, FAM151B, CCN1, TMEM81, ITGB1, TRMT1L, PRSS41, APOBEC2, ARHGAP42, IGDCC3, NUP133, LRRC8D, UBE3B, POLR2H, KIF2A, RAC1, DNALI1, FAP, ECHDC3, MGARP, LTBP2, DAZ4, CCDC198, KLHDC9, SHARPIN, DDT, EPHA10, GPR153, MYCBP, F3, KANK2, GMEB1, ADH1B, C19orf18, MFGE8, ST8SIA5, GREB1, MUC13, TYSND1, UNC5B, ETNPPL, RPS4Y1, ABCF3, ZGPAT, MACIR, SAMD8, HMGN5, RGS16, CRYBA1, MFAP5, BCL9, EPB41L1, PTPN23, MMP2, RWDD3, TP53TG3, PRPF38A, ALDH1A3, LYPD4, LRRC46, POU2F2, FLNC, PDGFRA, H2AZ2, LRP2, ZNRF4, CAVIN3, MAPK12, TIMM8A, NOL6, PLS3, GRIN3A, CCDC80, COL12A1, REEP4, ADAMTS2, RTCA, SCG2, ITPRIP, SMARCA4, PPIL6, EMX2, OR11A1, GALNT5, SLC7A11, OR7A17, ABCB9, NETO2, THBS1, AKAP19, ANKRD10, HESX1, VASP, RPL35A, TNFSF12, SORCS2, CADM2, MEDAG, MGAT1, VPS54, BMP2, MN1, TAS2R13, NSUN4, HOATZ, PSMA5, ERV3-1, TPM2, SLC6A1, FKBP7, COLEC12, RPP38, GNPNAT1, ZNF264, CYP4X1, AGFG2, TLR9, NOD1, THBS2, IGF1, GTPBP4, TOM1, FOXN1, EDN1, MCMBP, PLA2G2E, ITCH, TYW2, RAB39A, TSC22D1, FXR1, AMIGO1, CFAP298, ZCCHC14, LIMA1, DGKQ, H4C11, ASPN, SIDT1, NXNL1, CCDC24, HOOK2, GAL3ST2, SH3D19, PDGFD, ADCY9, MORF4L1, PRDM12, CILP, PSMA2, AASDHPPT, CEACAM8, CYP19A1, TLR4, HDGF, EDA2R, TPP1, GPAT3, FIG4, BYSL, LEPR, KRT81, UBOX5, PPP1R3B, IL5RA, COL5A1, ITIH3, RPL37A, DCUN1D5, PLAGL2, GRHL3, OR2AG1, KCNK13, CFAP70, BCLAF3, EPOR, RASL12, MTSS2, FKTN, SLC39A9, MYO1D, LSG1, EGLN2, PARS2, CLEC11A, WBP4, CNRIP1, SLC8A1, LRP5, GNE, NKD2, ANKRD42, ADAMTS8, TSR1, CDH5, JAG2, ENTREP3, GLT8D2, EIF1, RGS17, CDK14, PCDHGA9, SPATA19, HSPB8, NASP, LPAR6, TFB2M, MXRA7, C2CD2, GCGR, BCAT1, NID2, ENOX1, KCND2, ZDHHC7, VPS13A, MYC, RHBDF1, CXCL14, ZBBX, CCDC3, SH3GLB2, UBD, PCOLCE, IGLL1, DSC3, MTAP, MFSD6L, GPR18, CRYAB, FMO2, RNF145, POGLUT2, BCAS1, INSM2, RTN4RL2, CIB2, UBLCP1, SPARC, IFT20, DNAJC30, PPEF1, PRKD1, NUAK1, COL1A2, SPON2, KDM4A, KCNN4, SYTL2, WSB1, SCAMP4, ZCCHC3, PHF6, TCF7L1, DCAF16, CTC1, WDR5, ADCK2, GEMIN6, RPUSD2, SPSB1, CRISPLD2, ARMC9, PCOLCE2, KCNJ8, FCRL5, LY6K, ABLIM3, PFDN2, VANGL1, POLR1D, LDB2, PSMD1, BCL2L14, LYPD2, SRARP, DDX6, MRPS24, HSD17B10, CACHD1, FN1, ZFHX4, APBA2, PI4K2A, ASRGL1, CYP4B1, CIMIP1, PTGIS, C6orf118, RIOK1, TADA1, FGF7, HOXA10, RBP7, IL1A, CYP4F8, SGPL1, ENDOU, ABT1, FH, ALPK2, KLF2, BATF3, EPX, ALPG, CTU1, PSTPIP1, POMT2, ZNF519, XRCC5, SPMIP10, KIF13A, BTG3, CPE, SCRT2, PALLD, CCL28, OMD, GALNT3, CDADC1, EPYC, IZUMO1, NMI, INHBA, C1QTNF2, CTHRC1, CHCHD3, TIMP2, DNTTIP2, LGALS8, C1QTNF5, MARVELD1, CLCC1, TRIOBP, RTP4, RGS5, CACNA1D, ARV1, C1orf56, PCDHGB6, SCGB1D1, PTCH2, USP9Y, RNF183, SLC2A10, PSMC4, CPT1C, NLRP9, RIOX1, CETN2, TUBB2A, COL8A1, EGR1, KCNE1, CYP7B1, EIF2B3, ZNF2, NISCH, MACROD2, PCSK6, SUDS3, LAMB1, NLRC4, NPPC, EPDR1, RPL39, DAAM2, GNA12, LRRC15, OR6A2, COMP, SSBP1, VAMP2, NR2C2, GPA33, CRYGC, SCUBE2, BEGAIN, MYLK, PTHLH, RETREG2, HAP1, TGFB1I1, SNPH, MMP11, SERPINF1, TUBB6, TM9SF1, FOXH1, PKIA, ERRFI1, IDO1, ETS1, CPSF3, PIGC, CPLANE2, ZNF577, LTB4R, HERPUD1, S100A10, TSACC, TUT1, CHMP1A, TMEM185A, SPEF2, GRM2, BAG3, WASF3, MATN3, KLK11, P4HA2, MIS18A, CXCL12, NUDCD2, TXLNG, WNT6, UQCRH, NEU3, CFDP1, ALPP, RFX4, VCL, BRICD5, KLK15, SSNA1, DCN, ALDH2, CES1, ARFGAP3, PLPP1, XPNPEP3, GNL2, UCK2, KLK8, AMZ1, DLC1, ECM2, SHD, MCM10, KCNJ3, CPSF6, CHRNA1, INPP5E, SPACA1, JAG1, SPOPL, RPUSD4, ADAMTS5, HSPA6, GTF3C3, COL9A1, SLC26A4, TCEAL7, PUS10, INSRR, BRD4, WFDC12, CEP57, GLT1D1, H2AZ1, MYH11, SLC35A2, TMX2, CDH11, SHF, ATXN7, RAPH1, INSL6, VCAN, RPS21, GPR119, TMED3, GNPTAB, PCSK5, PRPF18, KLK2, PAXIP1, GABRA2, ROR2, ABCC9, RTP1, NTF4, LMO4, SKAP2, AIRIM, DRC9, LOXL2, PHTF1, CYB5R3, POU5F1, GCLM, SOX17, ACTR3B, SEC31A, RSPH3, AGTR2, ANKRD27, RNPC3, TRIM6, GLRX5, STX1B, METTL4, REPIN1, CASS4, LUM, POFUT3, USP13, GCA, ZNF562, JMJD4, LRRFIP1, CILP2, FBXL7, GABPB2, PTGER3, SUFU, ACAD11, ITIH2, KCNJ5, MUCL3, STK39, TNFRSF18, IER3IP1, C5orf46, PLA2G4C, DPYSL3, GRK1, TAFA5, ARL8A, SLC25A21, KLC3, PTRH2, KLRC4, IQCF1, LSM12, C4orf36, PDGFRB, WNT7B, SLC1A1, PDLIM7, LTO1, FZD1, PCSK1, PIGA, BOLL, SDC1, FGD6, DMRTA1, SLC41A1, CHRD, TMEM92, KTI12, SGSM3, IL34, PMEPA1, GBF1, ADGRA2, PLAT, EFHB, LRRTM4, DUSP1, MEX3B, MKRN1, SFRP4, PDCL2, FERD3L, PVR, KDM8, SPATC1, HSD3B1, ZC2HC1A, HOPX, MYADM, LYAR, PPIF, MRPS17, LNPK, CD101, SLC66A1, RPL27A, CLDN5, WDR49, HNF4G, TRIM14, ITIH1, CHERP, FSCN1, MRTO4, CD164L2, FOXN3, VASH1, MEA1, SUPT5H, PTPRA, SIGLEC11, LYST, TBL1XR1, ACTN1, MAGT1, RPL36A, NCAN, NMNAT1, NUDT5, MSANTD4, CBLL1, CASK, PIEZO2, IFIT5, APOBEC3A, NARS2, JAM3, C1orf105, LGALS1, SLC32A1, ZPBP2, TMEM43, HOXA9, TERF2IP, RTN4, SST, DAB2, LAMP3, CLDN20, ADSS1, CCDC34, ZEB1, GSG1, ALG6, OLFML3, RAMP1, SLC17A8, ACTA2, EDNRA, DBF4, NKX3-1, FILIP1L, PDPN, TXNL4B, COL6A3, MTRFR, ADH1A, SLC17A6, RAP2C, NUAK2, MVP, IGFBP6, SCAND3, MGP, NUP205, ZNF687, GPRASP1, ANTXR1, PRMT6, B3GNT9, GPR161, SLC17A2, TPT1, CAMKK1, FCF1, TRIT1, FYN, NCR2, KCNK6, LCMT2, NONO, EEFSEC, SPARCL1, AEBP1, CD248, TAF1D, EIF1AX, LVRN, KNG1, AXL, ACBD6, BANF2, HTRA3, IFT25, ISL1, ABCC3, CLNS1A, HMGN3, ANKH, HAPLN3, AKR1B10, MAN1A1, ADH1C, ECM1, RETREG1, AGO1, SLFN12, DHODH, OR13C8, HTRA2, SULF2, MYO3B, SMPDL3A, PAPPA, PDE8B, SPINK1, SLC7A6, CCND2, MAGEA6, MYO1E, CENPP, COL4A2, IRAG1, RDH16, UBE2D3, LRRC42, DDX21, IGHMBP2, CCPG1, LRRC45, SLC68A1, LAMA1, GGN, MRRF, RHBDD3, TCF4, FRAT1, EID3, DOK6, ZNF786, DDX47, GAL3ST4, XAGE5, HCFC1R1, RSPH1, AGK, TUBA1A, ACTR6, TGFB3, ALDH16A1, FMO5, TPM1, RFX7, SHKBP1, FBLN5, FOXP1, PPA1, DCLRE1B, OR10G3, UBA6, DACH1, IFFO1, HINT2, AGL, GCDH, ADGRE3, TRPC6, PHOSPHO2, EGLN1, SYT3, DDIT4L, GSPT2, PRAME, FMNL2, CDC42EP3, ARSJ, ATXN2L, AGBL2, PKP2, SPX, STOX1, SEPHS1, CIPC, GLI3, REG4, PCDHA11, CCL7, TIGD7, ADCY4, UBE2Q1, SENP7, RSL24D1, BTC, PMP22, LMNA, RPL39L, LRRC34, ASAP3, CCDC170, RP1L1, HYDIN, EXO5, CABYR, TGFBR3, STRAP, GON7, SFTA2, MPHOSPH8, CMA1, C1orf50, RSF1, NT5E, PCDHGA3, KIR2DL4, SCAND1, FKBP9, DUT, BICD1, COL1A1, RND1, PTGDR2, APLN, NPTX1, SIPA1L2, TLK1, EGR2, NR4A1, GJB2, GRP, CEACAM5, CFD, DNAJB12, C19orf53, CNIH3, ATXN7L1, RPRD1B, VSTM2A, SFRP2, ZNF683, C7orf33, LY6H, SCNN1G, SLC24A3, PTCD3, RMND5A, SCGB1D4, JUP, AHCYL2, IGFL2, APOD, APLF, SNRK, DUS2, TIMP3, COX7A1, SLC38A1, AHNAK2, AADAT, OLFML1, TUBG2, ADAM29, PDE6A, ZFP36, FLG, RASSF2, NUPR1, CCN2, IRX4, SLCO2A1, SCHIP1, COL3A1, RUNX1T1, ZBTB46, PDE11A, RPL34, FBN1, ADAMTS15, IGIP, FBXO8, STAG2, PKNOX1, KIF16B, TRIM2, URB2, PLAU, DENND5B, NCOA5, SLC30A7, PGLYRP1, KDELR3, ZFP37, KDF1, ZBED8L, MAGEA11, SLAMF6, S100P, TBCK, TAGLN, CNPY4, EFEMP2, RCC2, KIAA0513, PARVA, SMOC2, BCHE, PDGFA, B3GNT3, DUSP4, RBP4, HAGHL, IRAK3
Column: JCMM-28-e18021-s011.xlsx-Sheet1-Unnamed_50

Genes (1028): PTGIS, TPBG, PSMC4, FLNA, AHCY, TPP1, SCG2, S100P, F2R, MAP4K4, CDH1, PLA2G1B, MRPL15, MAN1A1, LOX, RGS4, IGFBP4, SCGB2A2, CD81, FOLR2, ECEL1, OLFML3, PRDX5, CCDC80, NDUFB1, CCN1, EMP3, ARL6IP5, SPARC, PMP22, SULF2, COTL1, CTSS, EDNRA, CPE, MLF2, PRDX1, ERGIC3, THRSP, TSPAN3, SNRPD2, GPX7, IGFL2, ACTR1A, CILP, FSTL1, GJB2, MFAP5, IRF6, MGP, MRPL52, FAU, TDO2, GREB1, PRSS33, CDC42EP1, P3H1, ZFP36L2, INHBA, CXCL9, VCL, NDUFC1, MMP2, NTN4, CNN1, COL1A1, EIF4B, COL5A3, APOL1, SURF4, LGR4, ST14, AP1M2, FKBP8, CD248, APRT, CLDN3, RPL39, NDUFB7, KRT6A, MYH10, PALM, ITGB1, ACSL1, PRSS21, P4HA1, CCL19, FST, SUSD2, EIF4A2, PRRX2, RARRES2, COL6A2, TMC4, RRAS, ALPL, ROPN1L, SPOCK1, PLD3, AIF1, PTMA, PPIC, DNALI1, NET1, PLXDC2, PPFIBP1, CLDN6, B2M, PLXNB1, LAD1, CLIP3, TGFBI, GPNMB, RHOG, VSIG2, SCGB3A1, THYN1, PLAT, PSME1, SHKBP1, CCT7, PLEK, ARHGDIB, TMUB1, DOK5, FKBP10, SMOC2, TMEM14B, SPMIP6, RNASE6, FASTK, VAMP8, FZD2, ELF3, DDIT4L, ITGB2, RGS16, RPL37A, ODC1, CTSA, ALPK2, C3, VSIG4, PDGFD, UQCRFS1, NENF, RAC2, EPAS1, CYBB, CCND1, ERBB3, NDUFB11, MRPS35, WDR1, MAL2, LRRC32, ZFP36L1, NOTCH3, NR4A1, SNX3, CLDN10, TMT1B, ELK3, TSPAN8, SKIL, PLAU, COPZ2, RAMP1, HOXD4, FMOD, HCFC1R1, L1CAM, HMGN3, DPM3, ASPN, SCGB1A1, POLR2H, MRPL4, SLCO2B1, PMVK, CTSD, TIMM13, FOS, COL6A3, ALKBH7, UNC5B, GBP1, CAPG, MYC, C1QTNF6, CXCL14, PHLDA2, MMP9, ARL6IP1, PDIA4, TMEM47, EPSTI1, RPS15A, NNMT, EIF1, ITM2A, MAFB, SLC40A1, RGS2, FBLN5, THOC7, GJA1, FLNC, FGF18, TRIP6, MRPL21, ELK1, SIRPA, CD320, IFNGR1, TMPRSS3, ALOX5AP, COL2A1, LYZ, OLR1, FXYD5, GATA4, TLCD1, CDH6, POLDIP2, LGALS1, CXCR4, SEC61A1, COX8A, MS4A6A, CEL, COL3A1, MYH9, CEBPB, C20orf96, APOA1, CST7, PDLIM3, UXT, FOSB, LUM, LXN, BNIP3L, SH3PXD2A, RAB31, SORL1, TGFBR2, SCGB2A1, DDIT4, TIMM10, PLK2, CCL18, AXL, SSBP4, HSPG2, MOXD1, CKB, CLNS1A, CNBP, PPCS, NPC2, ICAM1, TMEM125, NDUFA2, TGFB1I1, FAP, PRPS2, AHCYL1, TRAM1, PTGES3, LRP5, SPARCL1, CCL11, JAGN1, HPN, PSAP, BASP1, PRSS8, MRPS18B, KLK11, ILF3, CAVIN1, FAM43A, ID1, MRPS21, STMN3, SH3BGRL, NDUFB10, RRBP1, FRZB, DAP, NDP, PLS3, DCN, GADD45B, THY1, JUN, SOX12, YIPF2, TAF7, SCNN1A, C1QA, COLEC12, ITGB5, GMFG, TOMM34, DES, FABP3, GNAS, WFDC2, PLEKHB1, KDELR3, PNKD, CTHRC1, CREB3L1, COMP, EID1, HLA-DQB1, COL4A2, CLTA, FAM114A1, TMEM106C, ECM1, HSPE1, SLC25A38, EFEMP2, CILP2, ARF4, RPL6, GFPT2, KRT7, CLIC3, FAM107A, PDGFRB, TIMM17B, ALOX5, SPOCK2, ABHD4, ESPN, KLF10, DMKN, ANPEP, GNAI2, MRPS15, TUBB2A, EVI2B, PHLDA3, PPP1R15A, TMEM14C, IFT57, AOC3, CDC42EP5, CXCL10, TFF1, LMNA, STOML2, CYP1B1, NUAK1, CAP1, ECHS1, ACTN1, MSN, ARF5, COL5A1, DPT, CFL1, CIMIP1, TPM1, NDUFB4, CYP4B1, CETN2, SERINC1, MFGE8, STAT2, VIM, OLFML2B, SST, CALD1, COL16A1, TNFSF4, CLDN1, KLF6, CLDN16, FOXL2, UBA52, IGFBP7, HSPD1, MCM3, YAP1, RPL24, NOB1, ZFP36, CYBA, PRDX6, PEBP1, RPL15, FZD7, LAMB1, ECH1, ID4, OSR2, MYADM, LOXL2, LDHA, SERPING1, PROK1, ANXA5, HSD17B6, VCAM1, LCN2, S100A2, SUSD3, EGR2, MAPRE1, KDELR2, COX5B, HSD17B10, AP2M1, LAPTM4B, SULF1, UBL5, PLOD2, AEBP1, IARS2, FBXW9, TUBB6, MAGED1, CD46, SORBS3, PRRX1, RAD23A, CCL2, FAM20A, ALDH1B1, PNOC, ITGA5, MATN3, PPIL1, JUNB, DGUOK, SRPX, ADRA2A, GREM1, RPL38, C7, LRP1, CCNI, LY96, VASN, SLC25A5, HOXA5, TIMP2, ELN, TREM2, SFRP4, IL32, PERP, LBH, C19orf53, BEX1, TNC, FAM20C, PAM, EPHX1, TMEM9, OBP2A, NRBF2, CCT4, CMAS, HSP90AB1, PHB2, EI24, BST2, MDFI, SDC2, CTNNAL1, AP1S1, OGN, WDR77, ITGBL1, PDZK1IP1, NDUFAB1, SCARF2, SDCBP, STOM, WNT11, FSCN1, RARRES1, ANXA6, STAR, PCNP, EMILIN1, MRPL3, ATN1, ERH, GNG11, KCNK15, CLDN4, RCN3, KDELR1, SCGB1D1, LTAP1, MSX1, KLHDC8A, SFXN3, SNCG, ADAM12, SNRPE, EHF, TST, NGFR, REPIN1, FN1, ANGPTL2, MRC2, CYBRD1, SFRP1, MRPL24, YWHAE, APOD, HOXB2, SNRPB, COX7A1, MMP7, TSC22D1, CPVL, BSG, HOXB7, PLAUR, NR2F6, ISOC1, PAK1, TIMM8B, ARHGAP1, TOMM20, TNFRSF1A, NT5E, TPM2, G0S2, RFXANK, LTBP2, CORO1A, CAPSL, MCL1, MXRA8, NDUFA1, CRTAP, RPL36, SF3B5, EYA2, SERPINA5, UCHL1, CCNG1, CD4, TMEM176A, GIMAP4, GRN, GOT2, CTSB, TCEA3, SMS, STX10, ITGAV, GAS1, APCDD1, COX7C, STK17B, CRYAB, ANTXR1, RSAD2, CLDN7, CTSZ, ACP5, RPLP2, MFAP2, NEXN, RPS25, C1QTNF3, GSN, EMD, CD14, EPYC, TMEM176B, TPM4, RAB32, TFPI2, MARCKS, PTX3, KLK6, CXCL12, SLC12A8, FOSL2, LGALS3, CCT8, PGRMC1, FBLN1, CHGA, HDAC1, TGFB3, UCP2, KLF2, PDPN, DUSP1, SPP1, PPP1R1B, LRG1, CHST11, MRPL16, PEX6, FMO2, LRRC17, HTRA3, OMD, IL7R, SCD5, BMP4, TGM2, PLTP, HDHD3, PODXL2, CDC20, IGF1, IL1R1, EIF2S3, ITGA11, GSTA1, GLO1, SRP9, SNRPG, RAI14, CMTM3, PDGFRL, YEATS4, MRPS26, UNC93B1, GAL, CRISP3, IER3, UQCRC1, MFAP4, HDGF, CSF1R, SERPINB1, IFITM2, KCTD12, REG1A, COL11A1, TSC22D3, TRMT1, ABHD11, TLN1, CCL21, IGSF8, NKG7, BMP1, ZYX, BARX1, CORO1C, SOD1, PRDX3, RUNX3, COL8A1, CTSK, CFH, MRPL51, PTGFRN, RPL12, CPXM1, NDUFB3, CALB2, MAGED2, BEX2, MT1X, TCF7L1, IMPDH2, MMP13, ROR2, RPS9, TIMP3, CMTM6, PFDN2, PEA15, COX7B, ALPP, NUCB1, C1orf198, CAV1, LRRC15, TRIM22, LOXL1, THBS1, VEGFB, ADAMTS2, NRTN, CKAP4, HMGA1, FOXA2, PIERCE1, DHRS3, MTCH1, APOE, HIBADH, COPS6, MYO1C, TNFAIP6, TGFB1, C1QBP, SLC25A1, SSNA1, BIK, ACTB, ADAMTS12, GSTP1, ARPC2, GNB2, GAA, MAPK15, PCBD1, PTK7, GMPR, KRT18, ATF4, RBP1, VTCN1, ANP32B, C1QTNF1, TPI1, SH3GL1, POLD2, FKBP4, CNN3, NDUFV1, SPI1, GEM, DPYSL3, PKP2, CDR2L, STAT1, SDC1, GSTK1, ACTA2, PIM2, TYROBP, RPL14, F13A1, SFRP2, TUFM, NXN, NTHL1, PLOD1, GFRA1, VAT1, KCNE4, CCL5, APH1A, PODN, VAMP5, MTX2, MMP1, SOX4, MDK, FCER1G, TBCA, APOC1, SDHC, TEKT2, CKS2, MAOB, UFC1, RPL27A, TMEM158, S100A10, ELMO3, MGST2, VDR, ZNF521, SLC2A3, COX4I1, PRSS23, SHC1, RBBP7, POSTN, FLOT2, CYC1, FOXJ1, ID2, COL10A1, UQCRQ, IFI16, KRT5, RASSF7, THBD, SNRPC, BBLN, PDLIM7, AQP1, WNT7A, COL6A1, DHCR24, RPS8, GOLPH3L, HMGB2, HTRA1, APP, UBC, ADIPOR1, FZD1, B4GALT5, PLXND1, ITIH2, COL8A2, NID2, TSKU, LSM4, PPP1R16A, KRT14, CLIC4, EMP1, SPHK1, DNAJC4, DEFB1, FOLR1, PALLD, PSENEN, SELENBP1, ITGA3, OLFM2, SERTAD1, NR5A1, NKD2, SMPD1, RPLP0, GALNT1, SPSB1, MAL, MRPL34, COLEC11, CD53, ARL4C, KIF12, LAMA4, HINT1, SCAND1, TMEM119, MSC, VDAC2, CD63, FBN1, ZMYND10, SUMO1, STAB1, COX7A2, CALML5, LIX1, HLA-DQA1, LAPTM5, IRF7, CCT6A, CLEC11A, TMEM69, CD2, CDC42SE1, MRPL14, ATP6V0E1, SERPINF1, NID1, SNAI2, MMD, PRKCSH, RTN4, VWA1, GRB7, FIS1, LGR5, MPZL1, PTGDS, SCD, CUTA, SCGB1D2, BANF1, PRDX2, RBBP8, EGR1, C11orf24, MRPL37, RPS29, DSTN, TSPAN6, CD52, SKI, CITED4, TNFAIP3, MXRA5, MMP11, LCP1, CRB3, LAMC1, CCL20, SEMA3C, AGR2, CAPS, EDIL3, RPL37, C1QC, EHD2, RPS7, ID3, IFIT3, DYRK2, SUMF2, IGFBP5, NRGN, ACTG2, CYB5R3, LTBP1, MDH2, OAS2, UNG, COL1A2, NDUFB5, ISLR, GATM, RAB25, HAPLN3, BTG3, DMBT1, ZNF664, FTL, SPDEF, MMP14, PRELP, SYDE1, NDUFB6, LY86, TRIB2, GPC1, EXOSC5, DHRS2, C1orf162, ACY3, BAG3, ERRFI1, ASRGL1, UBTD1, RPL34, FSTL3, SLC39A13, EIF4G2, NDUFA8, CDH11, AP2S1, CALU, CFD, PEX11B, SELPLG, LIMA1, FILIP1L, DVL1, FBXO21, LGMN, RSPO3, ATP2B4, MCM7, FUNDC1, NFIX, NQO1, DDX5, A2M, SOX17, BCAT1, PDCD5, OVGP1, NTS, FH, MRPL11, GLT8D2, TFF2, LAPTM4A, EDN3, CDKN1A, NHERF1, OLFML2A, TAGLN, RAMP2, COL12A1, LAMB2, CRISPLD2, HMOX1, CXCL13, CXXC5, TMEM45B, IGFBP6, LASP1, IL13RA1, PLVAP, HDLBP, FCGRT, NBL1, DNAJA1, MMP19, RGS19, CD99, AURKAIP1, LRRC59, COL5A2, AQP5, COL4A1, SPINT1, CCNB1IP1, DEGS1, YWHAH, PSMB4, COX5A, EGFL6, NCOR2, SYPL1, GRP, DAB2, FBXO32, NDN, PIGR, PCOLCE, TSPAN1, SOCS3, DUSP5, WIPF1, CCND2, C5AR1
Column: JCMM-28-e18021-s010.xlsx-Sheet1-Supplementary_table_4_The_different_expression_genes_between_the_2_clusters

Paper: PMC10805490 (part 5 of 6)
